Source: Rummagene, which extracts columns of genes from supplementary tables. Genes are given as human symbols even where the study used another organism, and not in the table's order.

Genes (5): AKT1, AKT2, AKT3, GAPDH, OAS1
Column: ol-13-03-1553.nxml--Name
Caption: (Toyobo Co., Ltd., Osaka, Japan). All primer combinations that were used are shown in **Table III**  Primer sequences for reverse transcription-quantitative polymerase chain reactionDsRedGFPGAPDHOAS1AKT1AKT2AKT3

Paper: PMC5403481
